Paper: PMC12308251
Gene lists read by software from the paper's tables and supplementary files (Rummagene). Names were converted to human gene symbols, whatever the organism studied; row order is not kept.

Column: OncolRes-33-64010.nxml-Table_1-TME_component
Genes (22): EGFR, LHPP, FBXW7, TACSTD2, SOAT1, FAP, CD276, VEGFA, SOX11, LAMC2, HGF, THBS1, P4HA2, L1CAM, E2F4, CCL18, NDRG2, BSG, TRPC1, FERMT1, NGF, SCARA5
